Gene lists read by software from the paper's tables and supplementary files (Rummagene). Names were converted to human gene symbols, whatever the organism studied; row order is not kept.

Genes (7): C4B, C2, C3, C4A, C7, C5, C6
Column: 12877_2018_Article_746.nxml--Unnamed_0
Caption: operated, the number of times each site went through a step also varied (Table **2**)  The number of times each site was in a step during the studyCHC1C2C3C4C5C6C7

Paper: PMC5833092
